Paper: PMC12032271 (part 1 of 2)
Gene lists read by software from the paper's tables and supplementary files (Rummagene). Names were converted to human gene symbols, whatever the organism studied; row order is not kept.

Column: 41467_2025_Article_59216.nxml-Table_2-Locus_nameb
Genes (13): COL22A1 FARP2 GRN LRP1B MZT1 PDS5B RCL1 TIMM29 TINAG TMEM135 TNIP1 TRPC4 UNC13A

Column: 41467_2025_Article_59216.nxml-Table_3-Gene_name; 41467_2025_59216_MOESM3_ESM.xlsx-SD23-Gene
Genes (7): ANO9 C3AR1 L3MBTL1 RBPJL SMG8 TBK1 VIPR1

Column: 41467_2025_59216_MOESM3_ESM.xlsx-SD2-Locus_name
Genes (7): APOE DPP6 HLA-DQA2 MAPT MOBP TMEM106B UNC13A

Column: 41467_2025_59216_MOESM3_ESM.xlsx-SD4-Gene
Genes (347): AAMP ABCC10 ABHD11 ABTB2 ACADS ACBD4 ACYP2 ADAM19 ADAMTS6 ADAR ADCY5 ADGRL2 ADSS2 AEBP2 AFF3 AGAP1 AGAP4 AK9 AKAP3 AKR1C2 AKT1 ALKBH1 ALKBH8 ANAPC13 ANKRD34C ANXA11 ARHGEF10 ARL14EP ARPC2 ARSI ASAH1 ASB3 ASPN ATG4B AXIN1 B4GALNT3 BBLN BCL2A1 BCL7A BSPRY BTBD9 C1QL1 C9orf43 CALCB CASZ1 CATSPERE CCDC92 CDYL CEMIP CEND1 CENPP CEP126 CEP63 CERS6 CFAP251 CHCHD6 CHD8 CHD9 CHID1 CIITA CIMIP4 CLN5 COL22A1 COMT CPLX2 CPNE7 CR1L CRACR2A CRADD CRIP3 CRLF1 CSMD1 CTRC CTSB CYBA DDAH1 DENND11 DENND2A DMPK DNAH7 DNAJB6 DPCD DPH1 DTYMK DYDC1 DYDC2 DYNLL2 EBF4 EFHD2 EML5 EMP2 ERC2 ERP27 F12 FAAP24 FAM171A2 FAM229B FAM234B FAN1 FARP2 FBLN2 FDFT1 FDX2 FGFBP1 FIG4 FMNL2 FOXN3 FSBP FSTL4 GALNT2 GALNT4 GAP43 GARNL3 GATA4 GCM2 GFAP GJB6 GLDN GNAI1 GPBAR1 GPR75 GRN GSG1 HAL HASPIN HDAC5 HDDC2 HLA-DQA1 HLA-DQB1 HMGXB3 HTRA4 HUS1 ICA1 IKZF1 IL20RB IL31RA INCA1 ITGA2B ITGA7 ITGAE KCNC3 KEL KIAA0232 KIRREL1 KLHDC2 KLK7 KRT18 KRT36 LCN2 LCP1 LMF1 LONRF1 LOXL2 LRP1B LRRC2 LRRC7 LRRC8C MAF MANSC4 MAP2K7 MAP3K7 MAT1A MBP MED30 MGME1 MPST MRFAP1L2 MROH5 MRPS35 MSX2 MTG1 MTUS1 MXD3 MYO15A MYOM2 MZT1 NAT10 NBPF12 NCAM1 NCLN NCOR2 NDUFB5 NECAP2 NELL1 NFIA NFIL3 NFIX NKX2-1 NOS3 NRIP1 NSL1 NTNG2 NUDT2 NUP210 NXPE2 OR6B2 OR6S1 P2RX5 PADI4 PARD3 PCDH1 PCM1 PCNX2 PCYOX1 PCYT1A PDE4A PDIA2 PDLIM1 PDS5B PEMT PEX5 PGPEP1 PHLDA1 PHLDB3 PIDD1 PKD1L1 PKP4 PLA2G4E PLAC9 PLPP4 PLXNA1 PMAIP1 PNKD PNPLA2 POC1B POC1B-GALNT4 POC5 PPEF2 PPIL1 PPL PPT1 PRAG1 PRDM15 PRDM16 PRELID1 PRKCA PRKCH PRR21 PRXL2A PSMD3 PSMD9 PSME4 PUS3 QTGAL RAB24 RAB3A RAB40B RAD54B RAPGEF3 RCL1 RETREG1 RFLNA RFLNB RGMA RMI2 RNF141 RNF166 RNF181 RNF2 ROR2 RP1L1 RPLP2 RPTOR RRAGC RSPH1 RUFY4 RUMY1 RUNDC3A SALL3 SAMD12 SARNP SCART1 SCRN3 SDR39U1 SERPINI1 SFRP1 SFTPA1 SGPP2 SHE SHISAL2A SKP1 SLC1A7 SLC36A1 SLC39A11 SLC45A4 SLC9A8 SLITRK1 SMIM7 SNAP91 SNX13 SNX14 SPATA13 SPATA2 SPATA22 SPRN SRGAP3 ST18 STAM2 STK3 STRADB SYCP2L SYK TAFA5 TANC1 TARS3 TBC1D3L TBC1D8 TCERG1L TCF20 TCOF1 TIMM29 TINAG TMBIM1 TMEM101 TMEM106B TMEM131L TMEM135 TMEM254 TNFSF8 TNIP1 TNXB TPO TRAPPC9 TRMT11 TRPC1 TRPC4 TSPAN14 TST TYK2 UBE2F UNC119B UNC13A USP54 UTP20 VASH2 VIRMA VPS53 WDR18 WRNIP1 ZAN ZC3H3 ZFP28 ZFP64 ZFP90 ZMIZ1 ZNF765 ZNF816

Column: 41467_2025_59216_MOESM3_ESM.xlsx-SD4-ENSG_ID
Genes (345): AAMP ABCC10 ABHD11 ABTB2 ACADS ACBD4 ACYP2 ADAM19 ADAMTS6 ADAR ADCY5 ADGRL2 ADSS2 AEBP2 AFF3 AGAP1 AGAP4 AK9 AKAP3 AKR1C2 AKT1 ALKBH1 ALKBH8 ANAPC13 ANKRD34C ANXA11 ARHGEF10 ARL14EP ARPC2 ARSI ASAH1 ASPN ATG4B AXIN1 B4GALNT3 BBLN BCL2A1 BCL7A BSPRY BTBD9 C1QL1 C9orf43 CALCB CASZ1 CATSPERE CCDC92 CDYL CEMIP CEND1 CENPP CEP126 CEP63 CERS6 CFAP251 CHCHD6 CHD8 CHD9 CHID1 CIITA CIMIP4 CLN5 COL22A1 COMT CPLX2 CPNE7 CR1L CRACR2A CRADD CRIP3 CRLF1 CRYBG1 CSMD1 CTRC CTSB CYBA DDAH1 DENND11 DENND2A DMPK DNAH7 DNAJB6 DPCD DPH1 DTYMK DYDC1 DYDC2 DYNLL2 EBF4 EFHD2 EML5 EMP2 ERC2 ERP27 F12 FAAP24 FAM171A2 FAM229B FAM234B FAN1 FARP2 FBLN2 FDFT1 FDX2 FGFBP1 FIG4 FMNL2 FOXN3 FSBP FSTL4 GALNT2 GALNT4 GAP43 GARNL3 GATA4 GCM2 GFAP GJB6 GLDN GNAI1 GPBAR1 GPR75 GRN GSG1 HAL HASPIN HDAC5 HDDC2 HLA-DQA1 HLA-DQB1 HMGXB3 HTRA4 HUS1 ICA1 IKZF1 IL20RB IL31RA INCA1 ITGA2B ITGA7 ITGAE KCNC3 KEL KIAA0232 KIRREL1 KLHDC2 KLK7 KRT18 KRT36 LCN2 LCP1 LMF1 LONRF1 LOXL2 LRP1B LRRC2 LRRC7 LRRC8C MAF MANSC4 MAP2K7 MAP3K7 MAT1A MBP MED30 MGME1 MPST MRFAP1L2 MROH5 MRPS35 MSX2 MTG1 MTUS1 MXD3 MYO15A MYOM2 MZT1 NAT10 NBPF12 NCAM1 NCLN NCOR2 NDUFB5 NECAP2 NELL1 NFIA NFIL3 NFIX NKX2-1 NOS3 NRIP1 NSL1 NTNG2 NUDT2 NUP210 NXPE2 OR6B2 OR6S1 P2RX5 PADI4 PARD3 PCDH1 PCM1 PCNX2 PCYOX1 PCYT1A PDE4A PDIA2 PDLIM1 PDS5B PEMT PEX5 PGPEP1 PHLDA1 PHLDB3 PIDD1 PKD1L1 PKP4 PLA2G4E PLAC9 PLPP4 PLXNA1 PMAIP1 PNKD PNPLA2 POC1B POC1B-GALNT4 POC5 PPEF2 PPIL1 PPL PPT1 PRAG1 PRDM15 PRDM16 PRELID1 PRKCA PRKCH PRXL2A PSMD3 PSMD9 PSME4 PUS3 QTGAL RAB24 RAB3A RAB40B RAD54B RAPGEF3 RCL1 RETREG1 RFLNB RGMA RMI2 RNF141 RNF166 RNF181 RNF2 ROR2 RP1L1 RPLP2 RPTOR RRAGC RSPH1 RUFY4 RUMY1 RUNDC3A SALL3 SAMD12 SARNP SCART1 SCRN3 SDR39U1 SERPINI1 SFRP1 SFTPA1 SGPP2 SHE SHISAL2A SKP1 SLC1A7 SLC36A1 SLC39A11 SLC45A4 SLC9A8 SLITRK1 SMIM7 SNAP91 SNX13 SNX14 SPATA13 SPATA2 SPATA22 SPRN SRGAP3 ST18 STAM2 STK3 STRADB SYCP2L SYK TAFA5 TANC1 TARS3 TBC1D3L TBC1D8 TCERG1L TCF20 TCOF1 TIMM29 TINAG TMBIM1 TMEM101 TMEM106B TMEM131L TMEM135 TMEM254 TNFSF8 TNIP1 TNXB TPO TRAPPC9 TRMT11 TRPC1 TRPC4 TSPAN14 TST TYK2 UBE2F UNC119B UNC13A USP54 UTP20 VASH2 VIRMA VPS53 WDR18 WRNIP1 ZAN ZC3H3 ZFP28 ZFP64 ZFP90 ZMIZ1 ZNF765 ZNF816

Column: 41467_2025_59216_MOESM3_ESM.xlsx-SD6-Gene; 41467_2025_59216_MOESM3_ESM.xlsx-SD6-ENSG_ID
Genes (5): FAM171A2 GFAP GRN RUNDC3A TNIP1

Column: 41467_2025_59216_MOESM3_ESM.xlsx-SD7-Gene; 41467_2025_59216_MOESM3_ESM.xlsx-SD7-ENSG_ID
Genes (102): AAMP ABCC10 ACADS ADAM19 ADAMTS6 AGAP4 AK9 AKAP3 ALKBH8 ARPC2 ARSI ASAH1 AXIN1 BCL7A BSPRY CCDC92 CEP126 CFAP251 COMT CRIP3 CRLF1 CTRC CTSB CYBA DENND11 DENND2A DNAH7 ERP27 F12 FAM171A2 FAM234B FAN1 FDX2 FIG4 FOXN3 GPBAR1 GRN HAL HASPIN HLA-DQA1 HMGXB3 INCA1 ITGAE LRRC2 MANSC4 MED30 MGME1 MTG1 NCLN NDUFB5 NUDT2 NUP210 P2RX5 PCM1 PCNX2 PCYT1A PDE4A PEX5 PIDD1 PKD1L1 PLXNA1 PMAIP1 PNKD PNPLA2 POC1B POC1B-GALNT4 PPIL1 PPL PPT1 PRAG1 PRDM15 PRELID1 PRXL2A PSMD3 PSMD9 PUS3 RFLNB RUFY4 SCRN3 SKP1 SLC9A8 SNAP91 SPATA2 SPATA22 STAM2 SYK TARS3 TBC1D3L TCOF1 TMBIM1 TMEM101 TMEM106B TMEM131L TNFSF8 TSPAN14 TST UNC119B UNC13A VPS53 WDR18 ZFP28 ZFP90

Column: 41467_2025_59216_MOESM3_ESM.xlsx-SD8-Gene; 41467_2025_59216_MOESM3_ESM.xlsx-SD8-ENSG_ID
Genes (63): ABHD11 ACBD4 ACYP2 ADSS2 AEBP2 AGAP4 ARPC2 BCL2A1 C9orf43 CCDC92 CHD8 CHD9 CHID1 CIITA CPNE7 CSMD1 DMPK DNAH7 EMP2 ERC2 FAM171A2 FAM229B FDFT1 HDAC5 ITGA2B KEL KIAA0232 MRPS35 NBPF12 NCLN NECAP2 NRIP1 NSL1 PADI4 PCM1 PDIA2 PGPEP1 PIDD1 PKP4 PNKD POC1B RAB3A RAB40B RNF141 RUMY1 SDR39U1 SERPINI1 SHE SLC36A1 SNAP91 SNX13 SRGAP3 TANC1 TCF20 TMBIM1 TMEM106B TMEM254 TNIP1 TRMT11 TYK2 VIRMA VPS53 WDR18

Column: 41467_2025_59216_MOESM3_ESM.xlsx-SD9-Gene
Genes (207): AAMP ABTB2 ACADS ADAM19 ADAR ADGRL2 AFF3 AGAP1 AK9 AKR1C2 AKT1 ALKBH1 ANAPC13 ANKRD34C ANXA11 ARHGEF10 ARL14EP ARPC2 ASAH1 ATG4B AXIN1 B4GALNT3 BBLN BSPRY BTBD9 C1QL1 CALCB CASZ1 CATSPERE CCDC92 CDYL CEMIP CEND1 CERS6 CFAP251 CIMIP4 CLN5 COMT CPLX2 CR1L CRACR2A CRADD CTRC CTSB CYBA DDAH1 DENND11 DENND2A DMPK DNAJB6 DPCD DPH1 DTYMK EBF4 EFHD2 EML5 FAAP24 FAM171A2 FBLN2 FDFT1 FGFBP1 FIG4 FMNL2 FOXN3 FSTL4 GALNT2 GAP43 GARNL3 GATA4 GCM2 GJB6 GLDN GNAI1 GPBAR1 GSG1 HDDC2 HLA-DQB1 HTRA4 ICA1 IKZF1 IL20RB IL31RA ITGA2B ITGA7 KCNC3 KIRREL1 KLHDC2 KLK7 KRT18 KRT36 LCN2 LCP1 LMF1 LONRF1 LOXL2 LRRC2 LRRC7 LRRC8C MAF MAP2K7 MAP3K7 MAT1A MBP MED30 MPST MRFAP1L2 MROH5 MSX2 MTG1 MTUS1 MYO15A MYOM2 NAT10 NCAM1 NCLN NCOR2 NELL1 NFIA NFIL3 NFIX NKX2-1 NOS3 NRIP1 NTNG2 NXPE2 OR6B2 OR6S1 P2RX5 PARD3 PCDH1 PDIA2 PDLIM1 PEMT PHLDA1 PHLDB3 PIDD1 PKP4 PLA2G4E PLAC9 PNPLA2 POC1B PPEF2 PRDM16 PRKCA PRKCH PRR21 PSME4 QTGAL RAPGEF3 RETREG1 RFLNA RGMA RMI2 RNF166 RNF181 RNF2 ROR2 RP1L1 RPTOR RRAGC RSPH1 RUFY4 SALL3 SAMD12 SCART1 SFRP1 SFTPA1 SGPP2 SHISAL2A SLC1A7 SLC39A11 SLC45A4 SLITRK1 SPATA13 SPATA2 SPRN ST18 STAM2 STK3 STRADB SYCP2L TBC1D8 TCERG1L TMEM106B TMEM131L TNIP1 TNXB TPO TRAPPC9 TRPC1 TSPAN14 TST UBE2F UNC119B USP54 UTP20 VASH2 VPS53 WDR18 WRNIP1 ZAN ZC3H3 ZFP64 ZFP90 ZMIZ1 ZNF765 ZNF816

Column: 41467_2025_59216_MOESM3_ESM.xlsx-SD9-ENSG_ID
Genes (206): AAMP ABTB2 ACADS ADAM19 ADAR ADGRL2 AFF3 AGAP1 AK9 AKR1C2 AKT1 ALKBH1 ANAPC13 ANKRD34C ANXA11 ARHGEF10 ARL14EP ARPC2 ASAH1 ATG4B AXIN1 B4GALNT3 BBLN BSPRY BTBD9 C1QL1 CALCB CASZ1 CATSPERE CCDC92 CDYL CEMIP CEND1 CERS6 CFAP251 CIMIP4 CLN5 COMT CPLX2 CR1L CRACR2A CRADD CRYBG1 CTRC CTSB CYBA DDAH1 DENND11 DENND2A DMPK DNAJB6 DPCD DPH1 DTYMK EBF4 EFHD2 EML5 FAAP24 FAM171A2 FBLN2 FDFT1 FGFBP1 FIG4 FMNL2 FOXN3 FSTL4 GALNT2 GAP43 GARNL3 GATA4 GCM2 GJB6 GLDN GNAI1 GPBAR1 GSG1 HDDC2 HLA-DQB1 HTRA4 ICA1 IKZF1 IL20RB IL31RA ITGA2B ITGA7 KCNC3 KIRREL1 KLHDC2 KLK7 KRT18 KRT36 LCN2 LCP1 LMF1 LONRF1 LOXL2 LRRC2 LRRC7 LRRC8C MAF MAP2K7 MAP3K7 MAT1A MBP MED30 MPST MRFAP1L2 MROH5 MSX2 MTG1 MTUS1 MYO15A MYOM2 NAT10 NCAM1 NCLN NCOR2 NELL1 NFIA NFIL3 NFIX NKX2-1 NOS3 NRIP1 NTNG2 NXPE2 OR6B2 OR6S1 P2RX5 PARD3 PCDH1 PDIA2 PDLIM1 PEMT PHLDA1 PHLDB3 PIDD1 PKP4 PLA2G4E PLAC9 PNPLA2 POC1B PPEF2 PRDM16 PRKCA PRKCH PSME4 QTGAL RAPGEF3 RETREG1 RGMA RMI2 RNF166 RNF181 RNF2 ROR2 RP1L1 RPTOR RRAGC RSPH1 RUFY4 SALL3 SAMD12 SCART1 SFRP1 SFTPA1 SGPP2 SHISAL2A SLC1A7 SLC39A11 SLC45A4 SLITRK1 SPATA13 SPATA2 SPRN ST18 STAM2 STK3 STRADB SYCP2L TBC1D8 TCERG1L TMEM106B TMEM131L TNIP1 TNXB TPO TRAPPC9 TRPC1 TSPAN14 TST UBE2F UNC119B USP54 UTP20 VASH2 VPS53 WDR18 WRNIP1 ZAN ZC3H3 ZFP64 ZFP90 ZMIZ1 ZNF765 ZNF816

Column: 41467_2025_59216_MOESM3_ESM.xlsx-SD10-Gene; 41467_2025_59216_MOESM3_ESM.xlsx-SD10-ENSG_ID
Genes (11): ADAM19 ADCY5 ARPC2 DNAH7 FMNL2 MYO15A PIDD1 PLPP4 POC5 TAFA5 TMEM131L

Column: 41467_2025_59216_MOESM3_ESM.xlsx-SD11-Protein; 41467_2025_59216_MOESM3_ESM.xlsx-SD11-ENSG_ID
Genes (9): ASAH1 CHCHD6 CTSB DPH1 PCYOX1 PSMD9 TMEM106B TST TYK2

Column: 41467_2025_59216_MOESM3_ESM.xlsx-SD19-Gene
Genes (513): A2ML1 A4GNT ABCA1 ABCA13 ABCA3 ABCA4 ABCA6 ABCA7 ABCA8 ABCB5 ABCC10 ABCC11 ABCC12 ABCC2 ABCC3 ABCC4 ABCC6 ABCC8 ABCD4 ABHD12B ABLIM1 ABTB1 ACACB ACAD11 ACAD8 ACADL ACOXL ACSM2A ACTBL2 ACTRT3 ADAM8 ADARB2 ADAT1 ADCK2 ADCY6 ADGRE1 ADGRE2 ADGRF3 AGBL1 AGL AGRN AKR1C3 ALAS1 ALDH1B1 ALDH1L1 ALDH3A2 ALPG ALPK2 ALS2CL AMPD3 AMZ2 ANGPTL7 AOAH AOX1 ARGFX ASAH2 ASCL4 ASIC3 ASL ASPM ASPSCR1 ATM ATP13A5 ATP1A4 ATP2A3 ATP2C2 ATP4A ATP6V1B1 ATP7B ATP8B3 ATP8B4 AUNIP BBX BCO2 BRAT1 BRCA2 BTN3A3 BTNL2 C17orf107 C1orf185 C3AR1 C8orf74 CACNA1H CACNA1S CAD CALML4 CAPN1 CAPN2 CATSPERQ CBLC CCDC183 CCDC66 CCL26 CD109 CD44 CDHR4 CEACAM21 CENPK CEP78 CES2 CES5A CFAP100 CFHR5 CFTR CHAT CHMP4A CHP2 CHRNA9 CHRND CIMAP2 CIMIP2A CLCN1 CLCNKA CMYA5 COL11A1 COL16A1 COL21A1 COL24A1 COL28A1 COL4A3 COL6A5 COL6A6 CORO7 CORO7-PAM16 COX18 CPLANE1 CPS1 CPT1B CPT2 CRACR2A CRB2 CRNKL1 CROT CRYGD CTH CWH43 CYBRD1 CYP1B1 CYP26C1 CYP2A13 CYP2C18 CYP2D6 CYP39A1 CYP3A5 DBF4B DBH DCAKD DCBLD2 DCDC2B DCHS2 DENND2C DHCR7 DHTKD1 DNAAF4 DNAH11 DNAH12 DNAH14 DNAH2 DNAH3 DNAH7 DNAH8 DNHD1 DPYD DSG1 DUOX2 ECD EFCAB3 EFCAB5 EFCAB6 EME2 EP400 EPX ERICH6 ESR2 ESYT3 EXOC3L1 EXTL1 FAM227B FASTKD3 FAT2 FBN3 FBP2 FBRSL1 FBXW8 FER1L6 FGG FGGY FLNB FLNC FMO2 FOXP2 FUT6 G6PC2 GAA GALNT14 GALR2 GBE1 GDF9 GFY GJA10 GJB2 GJB4 GJB6 GLDC GPAT3 GPD2 GPNMB GPR137B GPR142 GPR151 GPRC5A GPRC5D GRK4 H6PD HABP2 HAL HDDC3 HEATR5A HEATR6 HGFAC HKDC1 HMBS HMCN1 HSD17B13 HSPA6 IDUA IFIH1 IGFN1 IGSF22 IL17RC INA INSRR ITGAE ITGAM ITIH5 KANK4 KCNG4 KCNJ18 KIAA0040 KIF20B KLHL41 KLHL8 KMT2D KRT12 KRT20 KRT28 KRT36 KRT75 KRT77 KRTAP10-4 LAMA1 LDLR LILRA2 LIPJ LMBRD1 LMNTD1 LONP1 LOXHD1 LPIN3 LPO LRP1B LRP2 LRP5 LRTOMT LTBP1 LTBP2 MATN2 MBP MC1R MCCC2 MDC1 ME1 MEGF10 MFF MFSD6L MGAM MGAM2 MGST2 MICAL2 MICU2 MKI67 MLKL MMP10 MPO MRNIP MROH2B MSH6 MSR1 MTMR9 MTNAP1 MUC19 MUC22 MUC5B MUSK MUTYH MX1 MYBPHL MYH1 MYH13 MYH15 MYH4 MYH6 MYH7 MYH7B MYH8 MYO15A MYO15B MYO1A MYO1C MYO1H MYO3B MYO5C MYO7A MYOF MYOM2 NDUFA10 NDUFV3 NEBL NEU3 NOX5 NOXO1 NPC2 NTHL1 NUDT13 NUDT7 OBSCN OBSL1 ODF1 OGDHL OIT3 OMA1 OR51G1 OR6K2 OTOG OXR1 P2RX6 P2RX7 PACRGL PAH PAPLN PASK PAX7 PCCB PCK2 PCM1 PCSK6 PDE11A PDE5A PDIA2 PEX6 PHKB PHYKPL PIGN PIK3C2G PITRM1 PKHD1 PKHD1L1 PKLR PLA2G3 PLA2G4D PLEKHH1 PLS1 PNKD POLG POR PPP4R3B PRKD3 PRKRA PRSS57 PTPN13 PTPN7 PTPRH PYGL PYGM RAPGEF3 RBSN RGS11 RGS12 RNASEL ROM1 RORC ROS1 RP1L1 RSKR RYR1 RYR3 SACS SAMD9L SARAF SARM1 SAXO2 SCFD1 SCN10A SCN11A SCN5A SCN9A SCNN1A SDR39U1 SDSL SEMA3D SERHL2 SERPINA10 SERPINA12 SERPINB11 SERPINE2 SFXN2 SH3TC1 SI SIGLEC1 SIGLEC5 SKA3 SLC11A1 SLC12A9 SLC16A8 SLC22A10 SLC22A25 SLC25A13 SLC25A30 SLC25A45 SLC26A5 SLC36A4 SLC39A7 SLC3A1 SLC45A2 SLC5A10 SLC5A2 SLC5A4 SLC5A9 SLC6A13 SLC7A2 SLCO1B3 SLFNL1 SMG8 SMPD1 SNAPC1 SP100 SPG7 SPHK1 SPTLC3 STOML3 SUOX SURF1 SVOPL SYTL3 TAS1R1 TBK1 TCIRG1 TDRD5 TEKTIP1 TEKTL1 TEX15 TFAP2E TG TLCD2 TM7SF2 TMC2 TMEM232 TMEM252 TMPRSS4 TNK1 TOGARAM2 TOP3A TPCN2 TPRG1L TRAP1 TRIM50 TRIM59 TRIM77 TRPM2 TRPM4 TRPV1 TRPV3 TTC28 TTN TUBA8 TYR TYRO3 UBXN11 UBXN8 UCP1 UEVLD ULBP3 UNC93A UTP14C VAX2 VPS13C VSX1 VWDE WDR19 WDR36 WDR87 WDR90 WFS1 WWOX YIPF1 ZAN ZBBX ZNF124 ZNF226 ZNF229 ZNF233 ZNF417 ZNF528 ZNF543 ZNF544 ZNF599 ZNF655 ZNF660 ZNF749 ZNF773 ZNF875 ZSCAN31 ZYG11A

Column: 41467_2025_59216_MOESM3_ESM.xlsx-SD20-Gene
Genes (964): A4GNT AADAC AARS2 ABCA1 ABCA13 ABCA2 ABCA3 ABCA4 ABCA7 ABCA8 ABCB5 ABCB6 ABCC1 ABCC10 ABCC11 ABCC12 ABCC2 ABCC3 ABCC6 ABCD4 ABCF3 ABCG5 ABHD12B ABHD18 ABTB1 ACACB ACAD10 ACAD11 ACADL ACADVL ACOT8 ACOXL ACSF3 ACSM2A ACSM5 ACTBL2 ACTL7A ACTRT3 ADA ADAMTS7 ADCK2 ADGRE1 ADGRE2 ADGRF3 ADGRV1 ADRA1A AEBP1 AFG2B AFMID AFP AGBL1 AGL AIP AIPL1 ALAS1 ALDH1L1 ALDH1L2 ALDH2 ALDH3B2 ALDH9A1 ALG10B ALOXE3 ALPK2 ALPL AMPD1 AMPD3 AMT AMZ2 ANGPTL7 ANKK1 ANKRD30A ANO2 ANO7 AOAH AP1G2 APOB APOBEC1 ARHGAP40 ARHGEF37 ARID4A ARL11 ARSA ASAH2 ASCC1 ASCL4 ASIC3 ASPH ASPM ASPSCR1 ATAD3A ATG4C ATM ATP10B ATP11A ATP12A ATP13A1 ATP13A5 ATP1A4 ATP2A3 ATP2C2 ATP4A ATP6V1B1 ATP7B ATP8B3 ATP8B4 ATPSCKMT AUNIP BABAM2 BBS2 BCO2 BDH1 BECN2 BEST4 BICDL2 BIRC7 BLK BOC BPIFA2 BPIFB3 BRAT1 BRCA2 BRD7 BTN3A3 BTNL9 C10orf53 C17orf107 C19orf25 C1QTNF8 C1S C1orf105 C1orf116 C1orf185 C2 C20orf202 C3orf52 C4orf17 C6 C8A C8B CACNA1H CACNA1S CACNA2D4 CAD CALML4 CAPN1 CAPN11 CAPN12 CAPN2 CAPN3 CAPN5 CAPN9 CAPNS2 CAPS2 CARD9 CARF CARS2 CATSPER2 CATSPER4 CATSPERQ CATSPERT CBLC CBR4 CCDC102B CCDC121 CCDC154 CCDC175 CCDC178 CCDC180 CCDC183 CCDC191 CCDC40 CCDC66 CCDC7 CCDC78 CCDC9 CCDC90B CCHCR1 CCL26 CCT6B CD109 CD300LF CD44 CDH23 CDK5RAP1 CDKL2 CELA1 CELSR1 CEMIP2 CENPW CEP152 CFAP100 CFAP46 CFAP74 CFHR2 CFHR5 CFTR CGRRF1 CHD1L CHIA CHP2 CHRNA10 CHRNB4 CHST5 CIMAP2 CIMIP2A CISD3 CLCN1 CLCNKA CLCNKB CLEC11A CLEC12A CLIC5 CLNK CLPTM1 CMKLR1 CNGA3 CNGB1 CNGB3 CNTN3 COL11A1 COL16A1 COL20A1 COL21A1 COL24A1 COL27A1 COL28A1 COL4A2 COL4A3 COL5A3 COL6A3 COL6A5 COL6A6 COL7A1 COL9A2 COQ8A CORIN CORO7 CORO7-PAM16 COXFA4L3 CPA4 CPT1B CRAT CRB2 CRNKL1 CROT CRYBA4 CRYGD CRYZ CSMD3 CTBP2 CTH CTSW CWC27 CWH43 CXCL6 CYBRD1 CYP2A13 CYP2D6 CYP2J2 CYP39A1 CYP3A5 CYP4V2 CYYR1 DBF4B DBH DCC DCD DCDC2B DCHS2 DDX6 DDX60L DECR2 DENND11 DENND2C DHCR7 DHRS7B DHRS9 DISP3 DLEC1 DLX4 DMGDH DNAAF4 DNAH10 DNAH12 DNAH14 DNAH2 DNAH5 DNAH6 DNAH7 DNAH8 DNAJB7 DNHD1 DPYD DRC11 DSC3 DSG1 DUOX2 DUXA DYNLT4 DYSF DYTN E2F5 ECM2 ECT2L EFCAB13 EFCAB3 EFCAB5 EFCAB6 EGFLAM EHBP1L1 ELOVL5 EME2 ENPP3 ENPP7 EPX ERCC6 ERN2 ESR2 ESYT3 EVPL EXOC1 EXOC6B EXT2 EXTL1 F11 FAM111A FAM186A FAM221A FAM81B FANCA FANCL FASTKD3 FASTKD4 FAT2 FBN2 FBN3 FBP2 FBRSL1 FBXL4 FBXW10B FBXW8 FCGBP FCRL3 FECH FER1L5 FER1L6 FGG FGGY FIG4 FIGNL1 FKBP10 FKBP5 FLG2 FLNB FLNC FMC1-LUC7L2 FN1 FOXC2 FOXM1 FOXS1 FPGT-TNNI3K FUT2 FYB2 G6PC2 GABPB1 GABRA6 GAL3ST2 GALC GALR2 GALT GAPDHS GARIN4 GASK1B GBE1 GBF1 GBP4 GBP5 GBP7 GCAT GCKR GCNT3 GDF9 GFM1 GFPT2 GFY GGCX GJA10 GJB2 GJB4 GLYATL2 GMPR GNA14 GNAI1 GNLY GPAT3 GPATCH2L GPNMB GPR137B GPR142 GPR151 GPR32 GPRC5A GRAMD2A GRTP1 GSG1 GTF2F1 GUCA1C GYS2 H2AC12 H6PD HABP2 HAGH HAL HAVCR1 HCN3 HDDC3 HEATR5A HEPHL1 HEXA HEXB HHLA2 HK1 HK3 HKDC1 HLA-DRB5 HMCN1 HMCN2 HSPA6 HSPB2 HYKK HYLS1 IFI44L IFIH1 IGFN1 IGSF10 IGSF22 IL17RC IL3RA INA IQCE ISOC2 ITGAE ITGB4 ITGB7 ITIH2 ITIH5 ITPR2 ITPR3 ITPRID1 ITSN2 JMJD7-PLA2G4B KANK4 KATNAL2 KATNIP KCND3 KCNG4 KCNH6 KCNJ18 KCNK16 KCNRG KCNT1 KCNV2 KCP KHK KIAA0040 KIAA0586 KIF19 KIR3DL1 KIR3DS1 KLC3 KLHL17 KLHL33 KLHL41 KRT1 KRT12 KRT20 KRT36 KRT77 KRT84 KRTAP1-1 KRTAP10-4 KRTAP13-1 LAMA1 LAMA5 LCNL1 LENG9 LILRA2 LIPJ LIPM LLPH LMAN1L LMNA LMO7 LONP1 LOXHD1 LRP1 LRP1B LRP2 LRP4 LRP5 LRRD1 LRRFIP2 LRTM3 LTBP1 LTK LUC7L2 LY75 LY75-CD302 M1AP MAGEF1 MALRD1 MAMDC4 MAN2B2 MAN2C1 MANSC1 MAP3K6 MAPK8IP3 MATN2 MATN4 MATR3 MBP MC1R MCCC2 MCMDC2 MCTP2 MCU MCUB ME1 MED19 MEGF10 MEOX2 MEP1B MFF MFGE8 MGAM MGME1 MGST2 MICAL2 MKI67 MLH1 MLKL MLYCD MMEL1 MMP1 MMP10 MMUT MPO MROH2A MROH2B MRPS7 MS4A6A MSH3 MSR1 MST1R MTMR11 MTNAP1 MTR MTRES1 MUC19 MUC22 MUC4 MUC6 MUTYH MYBPHL MYEF2 MYH1 MYH13 MYH14 MYH15 MYH3 MYH4 MYH6 MYH7B MYH8 MYH9 MYLK MYO15A MYO15B MYO1A MYO1D MYO1H MYO3A MYO3B MYO7A MYO7B MYOF MYOM2 NAGA NCOA3 NDST1 NDUFA10 NDUFB3 NDUFS1 NDUFV3 NEIL1 NEU4 NEURL2 NIPSNAP3A NLRP4 NLRP8 NME1 NOC2L NOP56 NOTCH4 NOXO1 NPC1 NPC2 NPFFR2 NPHP3 NR1H3 NR1H4 NRP1 NRP2 NSMF NTN3 NTSR2 NUDT13 NUP214 OBSCN OCM ODF1 ODF2L OGDHL OGFOD3 OGG1 OLFML2A OPA1 OPRL1 OR10C1 OR10R2 OR10V1 OR3A1 OR4D10 OR51G1 OR51T1 OR5AC2 OR5H15 OR5M3 OR6C70 OR6P1 OSCP1 OSGEPL1 OTOG OTOL1 OTOP3 OXR1 P2RX6 P2RX7 P3H3 PACRGL PAH PAPLN PASK PC PCCB PCDHA3 PCDHGA10 PCDHGB6 PCK2 PCSK6 PDE11A PDE1A PDHA2 PDIA2 PDPR PDX1 PEX6 PEX7 PFKL PGK2 PHF7 PHKB PHYKPL PI16 PIEZO1 PIGG PIGN PIK3C2G PITRM1 PIWIL3 PKD1L3 PKDREJ PKHD1L1 PKLR PKM PLA2G4B PLA2R1 PLAT PLEC PLEKHH1 PLS1 PMM2 PMP22 PNPLA7 POLG POLQ POMC PON2 POU6F2 PPIC PPP1R12A PPP1R3A PPP1R3D PRAM1 PRDM2 PRKAG3 PRKAR2A PRKD3 PRKRA PRSS55 PSMA5 PSMB11 PTBP2 PTCHD3 PTPMT1 PTPN13 PTPRH PXMP2 PYGB PYGL PYGM PZP RAB33B RABEPK RALGAPA2 RAPGEF3 RBKS RBL2 RBM20 RBM43 REM2 RERGL RET RETSAT RGS11 RHBDD3 RIN3 RIPK3 RNF175 RNF19A RNF224 RNFT1 RORC RP1L1 RRP15 RSKR RSPH10B RSPH10B2 RYR1 RYR3 S100A3 SACK1H SACS SALL1 SAMD3 SAMD9 SARAF SARM1 SAXO2 SCN10A SCN3A SCN5A SCN7A SCN9A SEC24D SERPINA10 SERPINA12 SERPINB11 SERPINE2 SGSH SH3PXD2B SH3TC1 SI SIGLEC1 SIGLEC5 SIX6 SKA3 SLC16A8 SLC22A1 SLC22A10 SLC22A11 SLC22A25 SLC22A5 SLC25A2 SLC25A26 SLC25A41 SLC25A47 SLC26A1 SLC26A11 SLC26A4 SLC26A5 SLC33A1 SLC34A1 SLC39A7 SLC3A1 SLC45A4 SLC4A3 SLC5A10 SLC5A11 SLC5A3 SLC5A4 SLC5A9 SLC6A13 SLC6A18 SLC6A20 SLC6A5 SLC7A2 SLCO1B3 SLFN12L SLFNL1 SMARCAL1 SMLR1 SMTN SNCG SNRPN SPATA33 SPG7 SPHK1 SPON1 SPTBN5 SPZ1 SQSTM1 STARD9 STK31 STK32B STX10 SULT1C4 SUOX SVOPL SYNE1 SYTL3 TANGO2 TAP2 TAS1R1 TAS1R2 TAS2R46 TBK1 TBX10 TCEAL4 TEKTIP1 TEKTL1 TENM4 TEX15 TFAP2E TG TGDS TGM1 TGM4 THBS4 THSD7B TIAM2 TIGD4 TIMM10B TKTL2 TLCD2 TMC2 TMC7 TMC8 TMED3 TMEM209 TMEM218 TMEM225B TMEM232 TMEM236 TMEM252 TMEM54 TMEM71 TMIGD1 TMPRSS4 TMPRSS7 TMTC3 TNFRSF10C TNFRSF13B TNFSF18 TNNI3K TOGARAM2 TPCN2 TPH1 TPO TPPP2 TRANK1 TRAP1 TRAPPC2L TRIM21 TRIM31 TRIM38 TRIM45 TRIM58 TRIM77 TRMT10B TRMT5 TSC2 TSNAXIP1 TSTD2 TTC28 TTC33 TTN TUBA3E TUBGCP3 TUT1 TYK2 TYR TYRO3 UBA7 UBXN11 UBXN8 UCP1 UGT1A10 ULBP3 ULK4 UNC93A UQCC6 USP39 USP45 UTP14C VIPR1 VLDLR VNN2 VPS9D1 VSX1 VWA3B VWDE WDR27 WDR31 WDR35 WDR36 WDR5B WDR87 WDR90 WFIKKN2 WFS1 WNT10A XAF1 YBEY YME1L1 ZAN ZC2HC1C ZC3H8 ZCCHC4 ZFHX3 ZKSCAN3 ZMYM5 ZMYND15 ZNF107 ZNF211 ZNF226 ZNF343 ZNF417 ZNF534 ZNF543 ZNF544 ZNF556 ZNF599 ZNF655 ZNF674 ZNF677 ZNF684 ZNF749 ZNF773 ZNF780B ZNF813 ZNF90 ZRANB3 ZYG11A
